Paper: PMC12562615
Source: Rummagene, which extracts columns of genes from supplementary tables. Genes are given as human symbols even where the study used another organism, and not in the table's order.

Column: biomolecules-15-01466.nxml-Table_2-C2C12_Gene
Genes (5): ACTA2, ITGB1, COL1A1, GAPDH, COL3A1
